Paper: PMC10189495 (part 8 of 11)
Source: Rummagene, which extracts columns of genes from supplementary tables. Genes are given as human symbols even where the study used another organism, and not in the table's order.

Column: mmc6.xlsx-Interaction_Annotations-Interactor
Caption: index proteins enriched at a median FDR of 8.2e-4 (Figures 2A, 2B, S2A, S2B; **Tables S5**)  Table S5. Overview of the 19 IP-MS experiments that passed QC, related to Figure 2
Genes (1232): ABAT ABCA1 ABI1 ABI2 ACAT1 ACIN1 ACOT7 ACSL4 ACTA1 ACTB ACTBL2 ACTC1 ACTG1 ACTL6B ACTN4 ACTR10 ACTR1A ACTR1B ACTR2 ACTR3 ACVR1B ACVR2A ADAM10 ADAR ADCY8 ADD1 ADD2 ADD3 ADGRL1 ADGRL2 ADGRL3 AFG3L2 AGAP1 AGAP3 AKAP11 AKAP13 AKAP9 ALB ALDH18A1 ALK ANK1 ANK2 ANK3 ANKRD28 ANXA1 AP2A1 AP2A2 AP2B1 AP2M1 AP2S1 AP3B1 AP3B2 APLP1 APLP2 APP AQR ARAP1 ARF1 ARF4 ARF6 ARG1 ARHGAP21 ARHGAP39 ARHGEF12 ARID3A ARID3B ARL14EP ARL8A ARL8B ARPC1A ARPC2 ARPC3 ARPC4 ARPC5 ARPC5L ARVCF ASIC1 ASTN1 ATAD5 ATF7IP ATP1A1 ATP1A2 ATP1A3 ATP1A4 ATP1B1 ATP1B3 ATP2B1 ATP2B2 ATP2B3 ATP2B4 ATP2C1 ATP5F1A ATP5F1B ATP5F1C ATP5F1D ATP5MF ATP6AP1 ATP6V0A1 ATP6V0C ATP6V0D1 ATP6V1A ATP6V1B2 ATP6V1C1 ATP6V1D ATP6V1E1 ATP6V1F ATP6V1G1 ATP6V1G2 ATP6V1H ATP8A1 ATP8A2 ATP9A AUH BAIAP2 BANF1 BASP1 BCAS2 BCKDHA BCKDHB BCL2L2 BCLAF1 BDNF BMPR2 BNC2 BRK1 BRSK1 BSCL2 BSN BTBD1 BTBD10 BTBD2 BTK BTN2A1 BUD31 C12orf57 C1QBP C1QC C3 C4A CACNA1E CACNA2D1 CACNA2D2 CACNB1 CACNB2 CACNB3 CACNB4 CALM1 CAMK2A CAMK2B CAMK2D CAMK2G CAMKV CAMSAP2 CAMSAP3 CANX CAPRIN1 CAPZA1 CAPZA2 CAPZB CARM1 CARMIL2 CASK CASP14 CAT CBARP CCDC6 CCDC91 CCP110 CCT3 CD59 CDC42 CDC42BPB CDC42BPG CDC50A CDC5L CDH2 CDK5RAP2 CELF5 CELF6 CELSR3 CENPV CEP128 CEP131 CEP135 CEP170 CEP250 CEP350 CEP43 CEP57 CEP68 CEP97 CETN2 CFL1 CHD4 CHD9 CHERP CHMP1A CHMP1B CHMP2A CHMP3 CHMP4A CHMP4B CHMP5 CHRNA3 CHRNB4 CHTOP CIRBP CKAP4 CKB CLASP1 CLASP2 CLIP1 CLIP2 CLIP4 CLSTN3 CLTA CLTB CLTC CLU CMAS CMIP CNKSR2 CNNM2 CNNM4 CNTF CNTFR CNTN1 CNTNAP1 CNTNAP5 CNTROB COA4 COPS2 COPS3 COPS4 COPS5 COPS6 COPS7A COPS7B COPS8 CORO1C CORO2A CORO2B COTL1 COX6C CP CRABP1 CRIPT CRMP1 CRNKL1 CROCC CS CSNK1E CSNK2A1 CTNNA1 CTNNA2 CTNNB1 CTNNBL1 CTNND1 CTNND2 CTSD CTTN CWC15 CWC25 CYFIP2 CYLD CYTH2 DAAM1 DAB2IP DARS1 DBN1 DBT DCAF7 DCHS1 DCLK2 DCTN1 DCTN2 DCTN3 DCTN4 DCTN5 DCX DCXR DDAH2 DDB1 DDX1 DDX17 DDX39A DDX39B DDX3X DDX5 DDX50 DDX52 DES DHX15 DHX30 DHX9 DICER1 DISP2 DLD DLG4 DLG5 DLST DNAJA1 DNAJC6 DNER DNM2 DOCK6 DOCK7 DPYSL3 DPYSL5 DSC1 DSP DST DSTN DYNC1LI1 DYNLL1 DYNLL2 DYRK1A DYRK1B DZIP3 ECEL1 ECHS1 EEF1A1 EEF1A2 EFHD2 EFTUD2 EHD1 EHD3 EIF4A2 EIF4A3 EIF5A EIF5B ELAVL1 ELAVL2 ELAVL3 ELAVL4 ELOC EMD ENAH ENO1 ENY2 EPHA3 EPHA4 EPHA5 EPHA6 EPHA7 EPHA8 EPHB1 EPHB2 EPHB3 EPN2 EPRS1 EPS15L1 ERC1 ERC2 ERH ERLIN1 ERLIN2 EVL EWSR1 FAAP100 FAM167A FAM171A1 FAM171A2 FAM171B FAM89A FAM89B FBXO41 FBXW11 FCF1 FICD FLII FLOT1 FLOT2 FMN2 FMNL2 FMR1 FRY FRYL FSD1 FUS FXR1 FXR2 FYN FYTTD1 G3BP2 GABBR1 GABBR2 GABRA3 GAP43 GAREM2 GDI1 GFRA1 GFRA2 GGA3 GNA11 GNA12 GNA13 GNAI1 GNAI2 GNAI3 GNAL GNAO1 GNAQ GNAS GNAZ GNB1 GNB2 GNB4 GNG2 GOLGA7 GPC2 GPHN GPS1 GRAMD1A GRID1 GRIP1 GRPEL1 GSK3B GSN GSTP1 GTF2E2 GTF2I H2AC18 H4C1 HACD3 HADHA HADHB HBB HCN2 HCN3 HCN4 HECA HERC2 HGS HIP1 HIP1R HLA-A HLA-B HLA-C HM13 HMGB1 HMGCR HNRNPA0 HNRNPA1 HNRNPA2B1 HNRNPA3 HNRNPAB HNRNPC HNRNPD HNRNPDL HNRNPF HNRNPH1 HNRNPH2 HNRNPH3 HNRNPK HNRNPL HNRNPM HNRNPR HNRNPU HNRNPUL1 HNRNPUL2 HP1BP3 HPX HRG HS6ST1 HS6ST2 HSBP1 HSD17B12 HSP90AA1 HSP90AB1 HSPA12A HSPA8 HSPH1 HUWE1 HYOU1 IARS1 ICA1 ICA1L ID4 IDH1 IFNGR1 IGF2BP1 IGF2BP2 IGF2BP3 IGLL5 IGLON5 IGSF3 IK IL1RAP IL6ST ILF2 ILF3 IMMT IMPDH2 INA IQSEC1 IQSEC2 ISL1 ISL2 ISLR2 IST1 ITFG1 ITM2B ITM2C ITPR3 JAK1 JAKMIP1 JAKMIP2 JAKMIP3 JPH1 JPH3 JUP KALRN KARS1 KCTD12 KCTD16 KCTD7 KCTD8 KHDRBS1 KHDRBS2 KHDRBS3 KIAA1217 KIAA1549 KIDINS220 KIF21B KIF2A KIF5A KIF5C KIRREL3 KLC2 KLHL26 KLHL42 KPNA1 KPNA3 KPNA6 KPNB1 KRAS KRT1 KRT13 KRT14 KRT16 KRT17 KRT19 KRT222 KRT4 KRT5 KRT6A KRT6C KRT77 KRT78 KRT9 L1CAM LACTB LAMTOR1 LAMTOR3 LARP1 LAS1L LCN1 LDB1 LDHB LDLR LEMD2 LETMD1 LGI2 LIFR LIG3 LIMA1 LIN7A LIN7C LIX1L LRBA LRCH4 LRPPRC LRRC49 LRRC59 LRRFIP2 LRRN3 LRSAM1 LSAMP LSM2 LSM3 LSM4 LSM6 LSS LTF LUC7L2 LY6H LYNX1 LZTS1 MACF1 MACO1 MAGI3 MAGOHB MAP1B MAP1LC3A MAP1LC3B MAP1S MAP2K2 MAP3K7 MAP4 MAP4K4 MAP6 MAP7D1 MAPK8 MAPK8IP3 MAPRE1 MAPRE2 MAPRE3 MARK1 MARK2 MARK3 MATR3 MCCC1 MCCC2 MCU MDGA1 MED12L MEF2C MFAP1 MFF MIA3 MIB1 MICU3 MINAR1 MINK1 MMP15 MMP24 MOAP1 MPG MPRIP MSANTD4 MSI2 MTCL2 MTCL3 MTUS2 MVP MYCBP2 MYEF2 MYH10 MYH11 MYH14 MYH9 MYL12A MYL6 MYL6B MYO18A MYO1B MYO1C MYO5A MYO5B MYO5C NAP1L1 NAPB NAV1 NAV3 NBEA NCAM1 NCAM2 NCKAP1 NCOA5 NCOA7 NDRG4 NEDD4L NEFH NEFL NEFM NEGR1 NEO1 NES NEUROG2 NF2 NGFR NHERF2 NHSL3 NIPSNAP1 NIPSNAP2 NLGN2 NLGN4X NONO NPDC1 NPM1 NPTN NRP1 NRP2 NRSN2 NSG1 NSG2 NTM NTRK2 NTRK3 NUCLEOLIN NUDT16L1 NUMA1 NUP153 NUP88 OCIAD1 ODF2 OGDH ONECUT3 OSBPL3 OSBPL6 P2RX3 PABPC1 PABPC1L2A PABPC4 PAFAH1B1 PAFAH1B3 PAG1 PAICS PAK5 PALM PAPSS1 PARP1 PCBP1 PCBP2 PCDH1 PCDH17 PCDH18 PCDH8 PCDHA1 PCDHA10 PCDHA11 PCDHA12 PCDHA2 PCDHA4 PCDHA6 PCDHA7 PCDHA8 PCDHAC1 PCDHAC2 PCDHB10 PCDHB14 PCDHB15 PCDHB16 PCDHB2 PCDHB3 PCDHB5 PCDHB7 PCDHB8 PCDHGA10 PCDHGA3 PCDHGA6 PCDHGB1 PCDHGB2 PCDHGB3 PCDHGB4 PCDHGB5 PCDHGB6 PCDHGB7 PCDHGC4 PCLO PCM1 PCNT PDCD6IP PDE4B PDE4DIP PDGFD PDZD11 PELP1 PEX14 PEX5L PFKM PFN1 PGAM5 PGD PHB1 PHB2 PHF5A PHGDH PHLDB1 PICK1 PIN1 PIP PIP4K2A PIP4P1 PKP4 PLCB1 PLCB3 PLCB4 PLCXD2 PLD3 PLEC PLEKHA5 PLEKHA6 PLEKHO1 PLPPR3 PLXNA1 PLXNA2 PLXNA3 PLXNA4 PNMA1 PNMA2 PNN PODXL POM121 POM121C PON1 POTEE POTEF POTEJ PPFIA1 PPFIA2 PPFIA3 PPFIBP1 PPIA PPIB PPP1CA PPP1CB PPP1CC PPP1R12A PPP1R7 PPP1R9A PPP1R9B PPP2CA PPP2CB PPP2R1A PPP2R5C PPP2R5E PPP4R1 PQBP1 PRCC PRDX1 PRDX2 PRICKLE2 PRKACA PRKACB PRKAR1A PRKAR2A PRKAR2B PRKRA PRMT1 PRPF19 PRPF8 PRPH PSMC4 PSMC5 PSMD11 PSMD12 PSMD2 PTBP1 PTBP2 PTBP3 PTDSS1 PTGES3 PTK7 PTPN1 PTPRA PTPRD PTPRF PTPRG PTPRN PTPRN2 PTPRO PTPRS PUM1 PURA PYGB PYGL PYGM RAB10 RAB11FIP2 RAB13 RAB14 RAB15 RAB18 RAB1A RAB1B RAB21 RAB33A RAB33B RAB35 RAB39B RAB3A RAB3B RAB3C RAB4A RAB4B RAB5A RAB5B RAB5C RAB6A RAB6B RAB6C RAB7A RAB8B RABL6 RAC1 RAI14 RALA RALB RALBP1 RALY RAN RANBP6 RAP1B RAP1GDS1 RAP2C RAPGEF4 RASAL2 RBBP7 RBFA RBFOX2 RBM14 RBM17 RBM22 RBM28 RBMS1 RBMX RBMXL1 REEP4 REPS1 RET RFTN1 RHOA RHOB RHOC RHOT1 RIMS2 RIMS3 RIMS4 RNF130 RNF150 RNPS1 RO60 ROBO1 ROBO2 RPL10A RPL12 RPL13 RPL13A RPL14 RPL15 RPL18 RPL18A RPL19 RPL27 RPL28 RPL3 RPL30 RPL34 RPL35A RPL36 RPL3L RPL4 RPL5 RPL6 RPL7 RPL7A RPL8 RPLP0 RPLP1 RPLP2 RPN1 RPS10 RPS12 RPS2 RPS27L RPS28 RPS8 RPS9 RRAS2 RTCB RTN1 RTN3 RTRAF RUNX1T1 RUVBL1 RUVBL2 RYR3 S100A11 S100A9 SAFB SAFB2 SAMD1 SARM1 SCAI SCN2A SCN3A SCN3B SCN8A SCN9A SCYL2 SDCBP SDK1 SEC13 SEC16A SEC23A SEC24C SEC31A SEMA4C SEMA4F SEMG1 SENP3 SEPTIN11 SEPTIN3 SEPTIN6 SEPTIN7 SERINC1 SERPINB12 SET SETDB1 SF3A1 SF3A2 SF3A3 SF3B1 SF3B2 SF3B3 SF3B4 SFPQ SFXN3 SGCE SGPL1 SH3BGRL2 SHISA6 SKP1 SLC17A6 SLC25A1 SLC25A13 SLC25A22 SLC25A25 SLC25A3 SLC25A5 SLC25A6 SLC2A1 SLC30A1 SLC3A2 SLC43A2 SLC4A4 SLC4A8 SLC9A6 SLC9A7 SLITRK1 SLITRK3 SLITRK4 SMAP2 SMC3 SMPD3 SMU1 SNPH SNRNP200 SNRNP40 SNRPA1 SNRPB SNRPB2 SNRPD3 SNRPE SNW1 SNX12 SORBS2 SPATA2 SPECC1L SPINT2 SPRY4 SPTAN1 SPTBN1 SPTBN2 SRC SRCIN1 SRGAP2 SRP14 SRP9 SRPK2 SRRT SRSF1 SRSF10 SRSF3 SRSF7 SRSF9 SSBP1 SSBP3 SSBP4 ST7 STAMBP STAU1 STAU2 STOM STOML2 STON2 STRBP STX12 STX1A STX1B STX7 STXBP1 SUB1 SUCLA2 SUGP2 SVIL SYBU SYN2 SYN3 SYNCRIP SYNE1 SYNGAP1 SYNM SYT1 SYT11 SYT13 SYT2 SYT3 SYT4 SYT5 SYT7 TAB1 TAB2 TAC1 TAF15 TANC2 TARDBP TBC1D24 TECR TENM1 TENM3 TEX10 TF TFG TFRC TGFBR1 THBS1 THOC2 THOC3 THOC5 THRAP3 THY1 TJP1 TMCC1 TMCC2 TMCC3 TMEFF1 TMEFF2 TMEM132A TMOD1 TMOD2 TMOD3 TMPO TNFRSF21 TNIK TOLLIP TOP2B TPM1 TPM2 TPM3 TPM4 TRA2A TRA2B TRAF7 TRAPPC5 TRIM21 TRIM28 TRIM71 TRIO TRIOBP TRMT61B TSC1 TSG101 TSLIG3A TTN TTR TTYH3 TUBA1A TUBA1B TUBB TUBB1 TUBB2A TUBB2B TUBB3 TUBB4A TUBB4B TUBB6 TUBG1 TYRO3 U2SURP UBA1 UBASH3B UBQLN2 UBTF UCHL1 UNC13A UNC13B UNC5C UNK UPF1 UPF3B UQCRQ USO1 USP27X VAMP2 VANGL2 VAPB VASP VAT1 VDAC1 VDAC2 VDAC3 VGF VIM VMA21 VPS28 VPS4A VPS4B VTA1 WASF1 WASF3 WDR1 WDR11 WDR18 WDR47 WDR77 WNK2 WWP2 XKR4 XPR1 XRCC1 XRCC5 XRCC6 YBX1 YBX3 YLPM1 YME1L1 YTHDC1 YWHAB YWHAE YWHAG YWHAH YWHAQ YWHAZ ZBTB10 ZC2HC1A ZCCHC3 ZFHX3 ZFR ZNF326

Column: mmc7.xlsx-CACNA1C_wk3_1-gene
Caption: at a median FDR of 8.2e-4 (Figures 2A, 2B, S2A, S2B; Tables S5 and **S6**)  Table S6. Genoppi analysis results for the 19 IP-MS experiments that passed QC, related to Figure 2
Genes (1026): AARS1 ACAT1 ACAT2 ACIN1 ACLY ACO2 ACOT7 ACTA1 ACTB ACTG1 ACTN1 ACTN4 ACTR1A ACTR2 ACTR3 ACVR1B ACVR2A ADD1 ADD2 ADGRL2 ADGRL3 ADH5 AFAP1 AGAP1 AHCY AK1 AKAP12 AKAP8L AKAP9 AKR1B1 ALB ALDH18A1 ALDH7A1 ALDOA ALYREF ANK2 ANXA2 AP2A1 AP2A2 AP2B1 AP2M1 AP3D1 APLP2 APP APRT ARCN1 ARF1 ARF4 ARF5 ARGLU1 ARHGDIA ARL1 ARL6IP4 ARL8B ARPC1A ARPC3 ARPC4 ASNS ATAT1 ATIC ATP1A1 ATP1A3 ATP1B1 ATP2A2 ATP2B1 ATP2B4 ATP2C1 ATP5F1A ATP5F1B ATP5F1C ATP5F1D ATP5ME ATP5MF ATP5PB ATP5PD ATP5PO ATP6V0A1 ATP6V0D1 ATP6V1A ATP6V1B2 ATP6V1E1 ATP6V1H ATRX AURKAIP1 BANF1 BAZ1B BCAT1 BRD9 BTF3L4 BZW1 C1QBP CACNA1C CACNA2D1 CACNB1 CACNB3 CALM1 CALML5 CALR CALU CAMK2B CAMK2D CAMK2G CAMKV CAMSAP3 CAND1 CANX CAP1 CAPZA1 CAPZA2 CAPZB CASP14 CAT CBX3 CBX5 CCAR2 CCDC124 CCN1 CCT2 CCT3 CCT4 CCT5 CCT6A CCT7 CCT8 CDC42 CDC5L CDH2 CDK5RAP2 CENPV CEP128 CEP131 CEP135 CEP170 CEP250 CEP350 CEP43 CEP57 CEP68 CETN2 CFL1 CFL2 CHAMP1 CHD4 CIRBP CKAP4 CKAP5 CKB CLASP1 CLASP2 CLIC1 CLTA CLTC CMAS CMSS1 CNN3 CNTN1 CNTNAP1 CNTROB COPA COPB1 COPG1 COPG2 CORO1C CORO2B COTL1 COX4I1 COX5A CPEB4 CPSF6 CRABP1 CRABP2 CRBN CRIP2 CRMP1 CROCC CS CSNK1D CSNK1E CSNK1G1 CSNK1G2 CSNK2A1 CTNNA1 CTNNA2 CTNNB1 CTNND1 CTNND2 CTSD CXXC5 DAAM1 DARS1 DBN1 DBT DCLK1 DCTN2 DCX DDAH2 DDB1 DDOST DDX1 DDX17 DDX18 DDX21 DDX39B DDX3X DDX41 DDX5 DDX52 DDX56 DES DGKI DHRS7 DHX15 DHX9 DLAT DLG5 DLST DNAJA1 DNAJA2 DNM1L DNM3 DPY30 DPYSL2 DPYSL3 DPYSL4 DPYSL5 DSC1 DSG1 DSP DST DSTN DYNC1H1 DYNLL1 DYNLL2 DYNLRB1 DYNLT1 ECHS1 EDIL3 EEF1A1 EEF1A2 EEF1B2 EEF1D EEF1G EEF2 EEIG2 EFTUD2 EHD1 EIF2S1 EIF2S2 EIF2S3 EIF3D EIF4A1 EIF4A2 EIF4A3 EIF5 EIF5A ELAVL1 ELAVL2 ELAVL3 ELAVL4 ELOB ELOC ENAH ENO1 ENO2 EPB41 EPB41L1 EPB41L3 EPB41L4B EPB41L5 EPHA3 EPHA5 EPRS1 ERC1 ERC2 ERCC6 ERH ERI1 ESD ETFA FABP5 FADS2 FAM76B FARP1 FASN FAU FBL FBN2 FCF1 FDPS FGF13 FGFBP3 FKBP4 FLG2 FLNA FLNC FLOT1 FLOT2 FMNL2 FMR1 FRG1 FRMD4A FSCN1 FTSJ3 FUS FXR2 FYN G3BP2 GAB2 GANAB GAP43 GAPDH GDAP1 GDI1 GDI2 GLO1 GLUD2 GLYR1 GNAI1 GNAI2 GNAI3 GNAO1 GNAQ GNAS GNB1 GNB2 GNG2 GNL2 GNL3 GOLGA3 GPATCH1 GPC2 GPI GRB2 GRIP1 GRN GSTP1 GTF2B GTF2I GTPBP1 GTPBP4 H1-0 H1-10 H1-2 H1-3 H1-4 H1-5 H2AC7 H2AX H2AZ1 H2BC15 H2BC3 H3-3A H3-7 H3C1 H3C15 H4C1 HACD3 HADHA HADHB HBB HECA HK1 HLA-A HLA-C HMGA1 HMGCS1 HNRNPA0 HNRNPA1 HNRNPA2B1 HNRNPA3 HNRNPAB HNRNPC HNRNPD HNRNPDL HNRNPF HNRNPH1 HNRNPH2 HNRNPH3 HNRNPK HNRNPL HNRNPM HNRNPR HNRNPU HNRNPUL2 HP1BP3 HPX HSBP1 HSD17B10 HSD17B12 HSD17B4 HSDL1 HSP90AA1 HSP90AB1 HSP90B1 HSPA12A HSPA4 HSPA5 HSPA8 HSPA9 HSPB1 HSPD1 HSPE1 HSPH1 HUWE1 HYOU1 ICA1 ICA1L IDH1 IDH2 IFI16 IGF2BP1 IGF2BP2 IGF2BP3 IGFBP5 ILF2 ILF3 IMMT IMPDH2 INA INPP5F INS INTS2 IPO5 IQSEC1 ISLR2 ITM2C JAK1 JUP KHDRBS1 KHDRBS3 KHSRP KIAA1549 KIDINS220 KIF2A KIF5C KLC2 KLF12 KPNA2 KPNB1 KPRP KRAS KRT1 KRT10 KRT14 KRT16 KRT17 KRT18 KRT19 KRT2 KRT20 KRT222 KRT5 KRT6A KRT78 KRT8 KRT9 KSR2 KTN1 L1CAM LARP1 LASP1 LDHA LDHB LIN28A LIN7A LLGL1 LLPH LMNB1 LMNB2 LONP1 LRRC47 LRRC59 LSM14B LUC7L LUC7L2 LUC7L3 LYAR MACF1 MACROH2A1 MACROH2A2 MAGEH1 MAP1B MAP1LC3A MAP1LC3B MAP2 MAP2K2 MAP4 MAP4K4 MAP6 MAP7 MAP7D1 MAP9 MAPRE1 MAPRE2 MAPT MARCKSL1 MARK1 MARK2 MARK3 MATN2 MATR3 MAZ MCF2L2 MDH2 MDK MECP2 MEF2C MFF MGST3 MIB1 MICU1 MINAR1 MMS19 MPG MRPL14 MRPL15 MRPL16 MRPL22 MRPL33 MRPL34 MRPS12 MRPS15 MSI1 MSI2 MT-CO2 MTCH2 MTCL3 MTFR1L MTPN MTX2 MVP MYEF2 MYH10 MYH9 MYL12A MYL6 MYO18A MYO1B MYO5A NACA NAP1L1 NARS1 NASP NAT10 NAV1 NCAM1 NDUFS7 NECAB2 NEFH NEFL NEFM NES NIFK NIPSNAP1 NKAP NKTR NME1-NME2 NMT1 NNT NOL12 NONO NOP16 NOP56 NOP58 NOVA2 NPM1 NRP1 NSDHL NSF NSG2 NSUN4 NSUN5 NTRK2 NUCKS1 NUCLEOLIN NUDT21 NUMA1 NUMB NUMBL OAT ODF2 OGA OLA1 ONECUT3 OPA1 OSBPL6 OSBPL8 P4HB PA2G4 PABPC1 PABPC4 PAFAH1B3 PAICS PAK3 PAK5 PALM PAPSS1 PARK7 PARP1 PCBP1 PCBP2 PCDHA4 PCDHA6 PCDHB15 PCDHB2 PCDHGB4 PCDHGB5 PCDHGB6 PCLO PCM1 PCMT1 PCNA PCNT PDCD6IP PDE4B PDE4DIP PDHB PDIA3 PDIA6 PEBP1 PELP1 PFDN5 PFKM PFN1 PFN2 PGAM1 PGAM5 PGD PGK1 PGM2L1 PGRMC1 PHB1 PHB2 PHF6 PHGDH PICK1 PIP4K2A PKM PLCB4 PLCD3 PLCXD2 PLD3 PLEC PLEKHA5 PLEKHO1 PLPPR3 PLXNA1 PLXNA4 PPFIA2 PPIA PPIG PPIP5K2 PPP1CA PPP1CB PPP1CC PPP2CA PPP2R1A PRDX1 PRDX2 PRDX3 PRDX5 PRICKLE2 PRKACA PRKACB PRKAR2A PRKAR2B PRKCE PRKCI PRKDC PRKRA PRMT1 PRP4K PRPF19 PRPF40A PRPF8 PRPH PRSS23 PSIP1 PSMC1 PSMC2 PSMC3 PSMC4 PSMC5 PSMC6 PSMD12 PSMD14 PSMD2 PSMD3 PSPC1 PTBP2 PTGES3 PTN PTPN1 PTPN13 PTPRF PTPRS PUF60 PXDN PYGB RAB10 RAB11B RAB14 RAB18 RAB1A RAB1B RAB21 RAB2A RAB2B RAB35 RAB3A RAB5A RAB5B RAB5C RAB6A RAB6B RAB7A RABL6 RAC1 RACK1 RALA RALY RAN RAP1B RAP1GDS1 RARS1 RBBP4 RBBP6 RBFA RBM14 RBM23 RBM25 RBM27 RBM28 RBM39 RBMX RBP1 RCN1 RCN2 RDX RHOA RHOB RHOC RIOK1 RNPS1 ROBO1 ROBO2 RP9 RPL10 RPL10A RPL11 RPL12 RPL13 RPL13A RPL14 RPL15 RPL17 RPL18 RPL18A RPL19 RPL21 RPL22 RPL23 RPL23A RPL24 RPL26 RPL27 RPL27A RPL28 RPL29 RPL3 RPL30 RPL31 RPL32 RPL34 RPL35 RPL35A RPL36 RPL36A RPL36AL RPL37A RPL38 RPL39 RPL4 RPL5 RPL6 RPL7 RPL7A RPL8 RPL9 RPLP0 RPLP1 RPLP2 RPN1 RPN2 RPS10 RPS11 RPS12 RPS13 RPS14 RPS15 RPS15A RPS16 RPS17 RPS18 RPS19 RPS2 RPS20 RPS23 RPS24 RPS25 RPS26 RPS27 RPS27A RPS28 RPS29 RPS3 RPS3A RPS4X RPS4Y1 RPS5 RPS6 RPS7 RPS8 RPS9 RPSA RRP12 RRS1 RSBN1 RSBN1L RSPO2 RTCB RTN4 RUFY3 RUVBL1 RUVBL2 S100A11 SAMHD1 SART1 SBSN SCAF1 SCAF4 SCCPDH SCN9A SCRN1 SCUBE1 SCUBE3 SDCBP SEC13 SEC16A SELENOH SERPINH1 SFPQ SFRP1 SFSWAP SFXN1 SFXN3 SGPL1 SIPA1L2 SLC25A1 SLC25A11 SLC25A12 SLC25A13 SLC25A22 SLC25A3 SLC25A4 SLC25A5 SLC25A6 SLC2A14 SLC4A8 SLIT2 SLK SLX9 SMARCA4 SMARCA5 SMNDC1 SNAP25 SNAP91 SNCG SNRNP200 SNRPD2 SNRPD3 SNRPE SON SORBS1 SORBS2 SPOCK1 SPOCK3 SPON1 SPTAN1 SPTBN1 SPTBN2 SPTBN4 SRCIN1 SREK1 SRP14 SRP9 SRRM1 SRRM2 SRSF1 SRSF11 SRSF2 SRSF3 SRSF5 SRSF6 SRSF7 SRSF9 SSB SSBP1 SSRP1 ST13 STIP1 STMN1 STOML2 STRAP STXBP1 SUB1 SUCLA2 SUGP2 SULF2 SUN2 SUPT16H SYNCRIP SYNM SYT1 SYT11 SYT4 SYT5 TAF2 TAF3 TAF6 TAGLN2 TAGLN3 TAOK1 TAOK2 TBC1D10B TBCB TCOF1 TCP1 TFAM TFB1M TFPI2 TFRC THBS1 THSD7A TMA16 TMED10 TMEFF2 TMEM132A TMOD2 TMSB10 TMSB4X TNIK TOP1 TOP2A TOP2B TPI1 TPM1 TPM3 TPM4 TRA2B TRAP1 TRIM2 TRIM21 TRIM23 TRIM28 TRIM3 TRIM71 TRIO TRMT10C TRMT61B TSR1 TUBA1A TUBA1B TUBA1C TUBB TUBB2A TUBB2B TUBB3 TUBB4A TUBB4B TUBB6 TUFM TXN U2AF1 U2AF2 U2SURP UBA1 UBAP2L UBE2N UCHL1 UNK UPF3B USP5 UTP11 UTP14A VAMP2 VANGL2 VAPA VAT1 VAT1L VCP VDAC1 VDAC2 VDAC3 VGF VIM VPS4A WARS1 WBP11 WDR1 XPR1 XRCC5 XRCC6 YBX1 YWHAB YWHAE YWHAG YWHAH YWHAQ YWHAZ ZC2HC1A ZC3H18 ZCCHC17 ZNF512 ZNF593 ZNF706

Column: mmc7.xlsx-CACNA1C_wk3_2-gene
Caption: at a median FDR of 8.2e-4 (Figures 2A, 2B, S2A, S2B; Tables S5 and **S6**)  Table S6. Genoppi analysis results for the 19 IP-MS experiments that passed QC, related to Figure 2
Genes (1027): AARS1 ABCA1 ACAA1 ACADM ACAT1 ACAT2 ACLY ACO2 ACOT7 ACP1 ACSL4 ACTB ACTC1 ACTG1 ACTN4 ACTR1A ACTR2 ACTR3 ACVR1B ACVR2A ADD1 ADD2 ADGRL2 ADGRL3 ADH5 AFDN AFG3L2 AGAP1 AKAP12 AKAP8L AKAP9 AKR1A1 AKR1B1 AKR1C1 AKR1C2 ALB ALCAM ALDH18A1 ALDH2 ALDH7A1 ALDOA ALK ALYREF ANK2 ANO2 ANP32A ANXA1 ANXA2 ANXA5 AP1M1 AP2A1 AP2A2 AP2B1 AP2M1 AP3B2 AP3D1 APLP1 APLP2 APMAP APP APRT ARF3 ARF4 ARF6 ARGLU1 ARHGDIA ARL6IP1 ARL6IP4 ARL8A ARL8B ARPC1A ARPC2 ARPC3 ARPC4 ATAD3A ATAT1 ATL1 ATP1A1 ATP1A3 ATP1A4 ATP1B1 ATP1B3 ATP2A2 ATP2B1 ATP2B4 ATP2C1 ATP5F1A ATP5F1B ATP5F1C ATP5F1D ATP5ME ATP5MF ATP5MG ATP5PB ATP5PD ATP5PO ATP6V0A1 ATP6V0D1 ATP6V1A ATP6V1B2 ATP6V1E1 ATP6V1F ATP6V1G2 ATP8A1 ATP9A ATXN10 BANF1 BASP1 BBX BCAT1 BCR BTK BTN2A1 BZW1 C1QBP C4A CACNA1C CACNA2D1 CACNB1 CACNB3 CADM1 CADM3 CALM1 CALR CAMK2D CAMK2G CAMKV CAMSAP2 CAMSAP3 CAND1 CANX CAP1 CAPRIN1 CAPZA1 CAPZA2 CAPZB CASK CASP14 CAT CBARP CCT2 CCT3 CCT4 CCT5 CCT6A CCT7 CCT8 CDC42 CDC5L CDH2 CDK5RAP2 CEP128 CEP131 CEP170 CEP250 CEP43 CEP57 CEP68 CFL1 CHTOP CIRBP CKAP4 CKAP5 CKB CKMT1A CLASP1 CLASP2 CLIC1 CLTA CLTB CLTC CMAS CMPK1 CNDP2 CNRIP1 CNTN1 CNTNAP1 COPA COPG1 COPG2 COPS2 COPS6 CORO1A CORO1C CORO7 COTL1 COX5A COX6C CP CPEB4 CRABP1 CRBN CRIP2 CRMP1 CS CSNK1E CSNK2A1 CSTB CTNNA2 CTNNB1 CTNND1 CTNND2 CTSD CTTN CUTA CYB5R3 CYFIP1 CYFIP2 DAAM1 DARS1 DBN1 DCD DCLK1 DCLK2 DCTN1 DCTN2 DCX DCXR DDAH1 DDAH2 DDB1 DDOST DDT DDX1 DDX17 DDX39A DDX3X DDX3Y DDX41 DDX5 DECR1 DHX15 DHX9 DLAT DLD DLST DNAJA1 DNAJA2 DNAJC19 DNM1 DNM1L DNM2 DNM3 DPYSL2 DPYSL3 DPYSL4 DPYSL5 DSC1 DSG1 DSP DST DSTN DYNC1H1 DYNC1I2 DYNC1LI1 DYNC1LI2 DYNLL2 DYNLRB1 DYNLT1 ECH1 ECHS1 EDIL3 EEF1A1 EEF1A2 EEF1B2 EEF1D EEF1G EEF2 EHD1 EHD3 EIF2S1 EIF2S3 EIF3F EIF4A1 EIF4A2 EIF4A3 EIF5A ELAVL2 ELAVL3 ELAVL4 ELOB EMD ENAH ENO1 ENO2 EPB41 EPB41L1 EPB41L3 EPB41L5 EPHA3 EPHA4 EPHA5 EPHA7 EPHB2 EPRS1 ERC2 ERCC6 ERH ERP29 ERP44 ETFA EWSR1 EZR FABP5 FADS2 FAHD1 FAM171A2 FARP1 FARSA FASN FAU FBXW11 FCF1 FDPS FH FKBP3 FKBP4 FLG2 FLOT1 FLOT2 FMNL2 FSCN1 FSD1 FUBP1 FUS FXR1 FYN FYTTD1 GANAB GAP43 GAPDH GAPDHS GDAP1 GDI1 GDI2 GLB1 GLOD4 GLRX GLUD1 GNA11 GNA12 GNAI1 GNAI2 GNAI3 GNAO1 GNAQ GNAS GNB1 GNB2 GNG2 GNL3 GOLGA3 GOT2 GPC2 GPI GPRIN1 GRB2 GRHPR GRN GSTP1 GTF2B GTF2I H1-0 H1-10 H1-3 H1-5 H2AC4 H2AX H2AZ1 H2BC11 H2BC12 H3-3A H3C1 H3C15 H4C1 HACD3 HADHA HADHB HBB HIBCH HINT1 HK1 HLA-A HLA-C HMGCS1 HNRNPA1 HNRNPA2B1 HNRNPA3 HNRNPAB HNRNPC HNRNPD HNRNPDL HNRNPF HNRNPH1 HNRNPH2 HNRNPH3 HNRNPK HNRNPL HNRNPM HNRNPR HNRNPU HP1BP3 HPX HRAS HSBP1 HSD17B10 HSD17B12 HSD17B4 HSP90AA1 HSP90AB1 HSP90B1 HSPA12A HSPA2 HSPA4 HSPA5 HSPA8 HSPA9 HSPD1 HSPE1 HSPH1 HYOU1 IARS1 ICA1 ICA1L IDH1 IDH2 IGF2BP1 IGF2BP2 IGF2BP3 IGLL5 IL1RAP ILF2 ILF3 IMMT IMPDH2 INA IPO5 IQSEC1 ISLR2 ITGB1 ITM2B ITM2C JAK1 JPH1 JPH3 JPT1 JUP KALRN KHDRBS1 KIDINS220 KIF21A KIF2A KIF5A KIF5C KLC2 KPNA5 KPNB1 KPRP KRAS KRT1 KRT10 KRT13 KRT14 KRT16 KRT17 KRT18 KRT19 KRT2 KRT34 KRT4 KRT5 KRT6A KRT6C KRT77 KRT78 KRT8 KRT9 KTN1 L1CAM LACRT LAMP1 LCN1 LDHA LDHB LLPH LMNB1 LRBA LRPPRC LRRC47 LRRC59 LRRN3 LRSAM1 LSS LTF LYPLA2 LZTS1 MACF1 MACROH2A1 MACROH2A2 MAP1A MAP1B MAP1LC3A MAP1LC3B MAP1S MAP2 MAP2K2 MAP4 MAP4K4 MAP6 MAP7 MAP7D1 MAPRE1 MAPRE2 MAPRE3 MAPT MARCKS MARCKSL1 MARK1 MARK3 MATR3 MDH1 MDH2 MDK MEF2C MIB1 MINAR1 MPG MRPL14 MRPL16 MRPL30 MRPL33 MRPS12 MSI2 MT-CO2 MTCH2 MTCL3 MTFR1L MTPN MVP MYCBP2 MYH10 MYH9 MYL12B MYL6 MYO18A MYO5A NACA NAGK NAP1L1 NAPA NAPB NAV1 NCAM1 NDRG4 NDUFS7 NECAB2 NEDD4L NEFH NEFL NEFM NES NEUROG2 NGFR NIPSNAP1 NME1 NME1-NME2 NMT1 NNT NOL12 NONO NOP16 NOP56 NOP58 NPDC1 NPEPPS NPM1 NPTN NRP1 NSF NSG1 NSG2 NTRK2 NUCLEOLIN NUTF2 ODF2 OGA OGDH OLA1 OPA1 OSBPL8 OTUB1 OXCT1 P2RX3 P4HB PA2G4 PABPC1 PABPC4 PAFAH1B1 PAFAH1B2 PAFAH1B3 PAICS PAK2 PAK5 PALM PANX1 PAPSS1 PARK7 PARP1 PCBP1 PCBP2 PCDH18 PCDHA12 PCDHA4 PCDHB15 PCDHB2 PCDHB5 PCDHGB4 PCDHGB5 PCDHGB6 PCDHGB7 PCDHGC4 PCLO PCM1 PCMT1 PCNT PDCD6IP PDE4B PDE4DIP PDHA1 PDHB PDIA3 PDIA6 PDZD11 PEBP1 PFDN5 PFKM PFN1 PFN2 PGAM1 PGAM5 PGD PGK1 PGLS PGM2L1 PGRMC1 PHB1 PHB2 PHGDH PIN1 PIP PIP4P1 PKM PLBD2 PLD3 PLEC PLEKHA5 PLEKHO1 PLPPR3 PLXNA1 PLXNA4 PON1 PPFIA2 PPIA PPIB PPIG PPIP5K1 PPP1CB PPP1R12A PPP1R7 PPP2CA PPP2R1A PRDX1 PRDX2 PRDX3 PRDX5 PRDX6 PREP PRKACA PRKAR2A PRKAR2B PRKDC PRKRA PRMT1 PRP4K PRPF19 PRPF8 PRPH PRSS1 PSAP PSMA2 PSMA7 PSMB6 PSMC1 PSMC2 PSMC3 PSMC4 PSMC5 PSMD12 PSMD13 PSMD14 PSMD2 PSMD3 PSMD6 PSMD7 PSMD8 PTGES3 PTN PTPN1 PTPRF PTPRO PTPRS PYGB RAB10 RAB11B RAB14 RAB18 RAB1A RAB21 RAB2A RAB2B RAB35 RAB39B RAB3A RAB3B RAB3C RAB3D RAB4A RAB5A RAB5B RAB5C RAB6A RAB6B RAB7A RAB8A RABL6 RAC1 RACK1 RALA RALY RAN RANBP1 RAP1GDS1 RARS1 RBBP6 RBFA RBFOX2 RBM14 RBM39 RBMX RBP1 RCN2 REEP5 RET RHOA RHOB RHOC RHOQ ROBO1 ROBO2 RP9 RPL10 RPL10A RPL11 RPL12 RPL13 RPL13A RPL14 RPL15 RPL17 RPL18 RPL18A RPL19 RPL21 RPL22 RPL23 RPL23A RPL24 RPL26 RPL27A RPL28 RPL29 RPL3 RPL30 RPL31 RPL32 RPL35 RPL35A RPL36A RPL37A RPL38 RPL39 RPL4 RPL5 RPL6 RPL7 RPL7A RPL8 RPL9 RPLP0 RPLP1 RPLP2 RPN1 RPN2 RPS10 RPS11 RPS12 RPS13 RPS14 RPS15 RPS15A RPS16 RPS17 RPS18 RPS19 RPS2 RPS20 RPS23 RPS24 RPS25 RPS26 RPS27A RPS27L RPS28 RPS29 RPS3 RPS3A RPS4X RPS4Y1 RPS5 RPS6 RPS7 RPS8 RPS9 RPSA RRAS2 RRP12 RSPO2 RTCB RTN1 RTN3 RTN4 RUFY3 RUVBL1 RUVBL2 S100A11 S100A7 S100A8 S100A9 SBSN SCN3A SCN9A SCRN1 SDCBP SEC22B SEMG1 SERBP1 SERPINB12 SERPINB8 SERPINE2 SERPINH1 SESTD1 SET SETSIP SF3B2 SFPQ SFRP1 SFXN1 SFXN3 SGPL1 SH3BGRL3 SHMT2 SKP1 SLC25A1 SLC25A11 SLC25A12 SLC25A13 SLC25A3 SLC25A4 SLC25A5 SLC25A6 SLC2A3 SLC3A2 SLC43A2 SLC4A8 SNAP25 SNAP91 SNCA SNCB SNCG SNRNP200 SNRPB SNRPE SNU13 SOD1 SON SPOCK3 SPTAN1 SPTBN1 SPTBN2 SPTBN4 SRCIN1 SRP9 SRRM1 SRRM2 SRSF1 SRSF3 SRSF7 ST13 STIP1 STMN1 STMN2 STOML2 STRAP STX12 STX1A STX1B STX7 STXBP1 SUCLA2 SUCLG1 SYN1 SYNCRIP SYNE2 SYNM SYT1 SYT11 SYT2 SYT4 SYT5 SYT7 TAF2 TAGLN3 TARDBP TBC1D10B TBCA TBCB TCOF1 TCP1 TECR TFAM TFRC TGFBR1 THBS1 THYN1 TKT TMA16 TMED10 TMEFF1 TMEM132A TMOD2 TMSB10 TMSB4X TNFRSF21 TNIK TOMM70 TOP1 TOP2B TPD52L2 TPI1 TPM1 TPM2 TPM3 TPT1 TRIM2 TRIM21 TRIM28 TRIM3 TRIM71 TRMT10C TRMT61B TRPC5 TSR1 TTN TUBA1A TUBA1C TUBA4A TUBB TUBB2A TUBB2B TUBB3 TUBB4A TUBB4B TUFM TXN U2SURP UBA1 UBAP2L UBASH3B UBE2N UBE2V1 UCHL1 UNC5C UNK UQCRC2 UQCRQ USP5 VAMP2 VANGL2 VAT1 VAT1L VBP1 VCP VDAC1 VDAC2 VDAC3 VGF VIM VPS35 WARS1 WBP11 WDR1 WDR47 XKR4 XPNPEP1 XPR1 XRCC5 XRCC6 YBX1 YWHAB YWHAE YWHAG YWHAH YWHAQ YWHAZ ZC2HC1A ZCCHC17 ZNF593

Column: mmc7.xlsx-CACNA1C_wk4_1-gene
Caption: at a median FDR of 8.2e-4 (Figures 2A, 2B, S2A, S2B; Tables S5 and **S6**)  Table S6. Genoppi analysis results for the 19 IP-MS experiments that passed QC, related to Figure 2
Genes (831): AARS1 ABCA1 ACAT1 ACAT2 ACLY ACOT7 ACSL4 ACTA1 ACTB ACTG1 ACTN1 ACTR1A ACTR3 ACVR1B ACVR2A ADD1 ADD2 ADGRL2 ADGRL3 AFG3L2 AGAP1 AHCY AKAP12 AKAP9 AKR1A1 AKR1C1 ALB ALCAM ALDOA ALK ANK2 ANO2 ANXA2 AP2A1 AP2A2 AP2B1 AP2M1 AP3D1 APLP2 APMAP APOA1 APP ARF3 ARF4 ARF6 ARG1 ARGLU1 ARHGDIA ARL6IP5 ARL8A ARL8B ARPC2 ARPC3 ARPC4 ASTN1 ATAD3A ATAT1 ATIC ATL1 ATP1A3 ATP1B1 ATP2A2 ATP2B1 ATP2B3 ATP2B4 ATP2C1 ATP5F1A ATP5F1B ATP5F1C ATP5F1D ATP5MF ATP5MG ATP5PB ATP5PD ATP5PO ATP6V0A1 ATP6V0D1 ATP6V1A ATP6V1B2 ATP6V1E1 ATP6V1F ATP6V1H ATP8A1 ATP9A AZGP1 BANF1 BASP1 BLMH BMPR2 BPIFA1 BPIFB1 C1QBP C4A CACNA1C CACNA2D1 CACNB1 CACNB3 CACNB4 CADM1 CALM1 CALR CAMK2B CAMK2D CAMK2G CAMKV CAND1 CANX CAP1 CAPN5 CAPNS1 CAPZB CASK CASP14 CASP3 CAT CCT2 CCT3 CCT4 CCT5 CCT6A CCT7 CCT8 CD81 CDC42 CDC50A CDSN CEP170 CFL1 CIRBP CKAP4 CKB CKMT1A CLASP1 CLASP2 CLTA CLTB CLTC CNDP2 CNTN1 CNTNAP1 CNTNAP5 CORO1A CORO1C COTL1 CPA4 CRABP1 CRIP2 CRMP1 CS CSTA CTNNA2 CTNNB1 CTNND1 CTNND2 CTSD CYC1 CYCS DAAM1 DBN1 DCD DCLK1 DCTN2 DCX DCXR DDAH1 DDAH2 DDB1 DDX17 DDX3X DDX41 DDX5 DEFA3 DHX9 DLAT DLG5 DLST DNAJA1 DNER DNM1L DNM3 DPYSL2 DPYSL3 DPYSL4 DPYSL5 DSC1 DSC3 DSG1 DSP DSTN DYNC1H1 DYNC1I2 DYNLL1 DYNLL2 DYNLT1 ECEL1 ECHS1 EDIL3 EEF1A1 EEF1A2 EEF1B2 EEF1G EEF2 EHD1 EIF2S1 EIF2S2 EIF2S3 EIF4A1 EIF4A2 ELAVL1 ELAVL2 ELAVL3 ELAVL4 ENAH ENO1 ENO2 EPB41 EPB41L1 EPB41L3 EPB41L5 EPHA3 EPHA5 EPHA7 EPHB1 EPHB2 ERC1 ERH ERLIN2 FABP5 FAM171A2 FARP1 FARSA FARSB FASN FAU FBLL1 FCF1 FGF13 FLG FLG2 FLOT1 FLOT2 FMNL2 FMR1 FSCN1 FXR1 FYN GAP43 GAPDH GAPDHS GDAP1 GDI1 GDI2 GGCT GGH GLRX GLS GNA11 GNAI1 GNAI2 GNAI3 GNAO1 GNAQ GNAS GNB1 GNB2 GNG2 GNL3 GOLGA3 GPC2 GPI GRB2 GRN GSTP1 GTF2B H1-0 H1-10 H1-4 H1-5 H2AC18 H2AC7 H2AZ1 H2BC15 H2BC3 H3-3A H3-7 H3C1 H3C15 H4C1 HACD3 HADHA HADHB HBA1 HBB HINT1 HK1 HLA-A HLA-B HLA-C HNRNPA0 HNRNPA1 HNRNPA2B1 HNRNPA3 HNRNPC HNRNPD HNRNPDL HNRNPF HNRNPH1 HNRNPH2 HNRNPH3 HNRNPK HNRNPL HNRNPM HNRNPR HNRNPU HP HP1BP3 HPX HRAS HS6ST1 HSBP1 HSD17B10 HSD17B12 HSD17B4 HSP90AA1 HSP90AB1 HSP90B1 HSPA12A HSPA4 HSPA5 HSPA8 HSPA9 HSPB1 HSPD1 HSPE1 HSPH1 HYOU1 ICA1L IDH1 IDH2 IGF2BP1 IGF2BP2 IGF2BP3 IGLL5 IGSF3 IL1RAP ILF2 ILF3 IMMT INA IPO5 ISLR2 ITFG1 ITGB1 ITM2B ITM2C JAK1 JUP KCTD10 KHDRBS1 KIDINS220 KIF2A KIF5B KIF5C KIRREL3 KLC2 KPNB1 KPRP KRT1 KRT10 KRT14 KRT16 KRT17 KRT18 KRT19 KRT2 KRT222 KRT5 KRT6A KRT6B KRT77 KRT78 KRT8 KRT80 KRT83 KRT9 L1CAM LACRT LCN1 LDHA LDHB LDLR LIFR LMNB1 LMNB2 LRRC59 LTF LUC7L2 LYAR LYPLA2 LYZ MACROH2A1 MACROH2A2 MAP1A MAP1B MAP1LC3A MAP1LC3B MAP1S MAP2 MAP4 MAP4K4 MAP6 MAP7 MAP7D1 MAPRE1 MAPT MARCKS MARCKSL1 MARK1 MARK3 MATR3 MDH2 MDK MGST3 MINAR1 MRPL14 MRPL33 MRPL34 MRPS11 MRPS12 MTCH2 MTCL3 MTFR1L MTX2 MVP MYH10 MYH9 MYL12A MYL6 MYO18A MYO5A NACA NAP1L1 NAP1L4 NCAM1 NCCRP1 NEDD4L NEFH NEFL NEFM NEO1 NES NGFR NIPSNAP1 NME1-NME2 NMT1 NNT NONO NOP16 NPEPPS NPM1 NPTN NRP1 NSF NSG1 NSG2 NTRK2 NUCLEOLIN NUMBL OGDH OLA1 OPA1 OSBPL8 OXCT1 P2RX3 P4HB PABPC1 PABPC4 PAFAH1B1 PAFAH1B2 PAFAH1B3 PARK7 PCBP1 PCBP2 PCDH18 PCDHA10 PCDHA4 PCDHAC1 PCDHB10 PCDHB15 PCDHB2 PCDHB5 PCDHGA3 PCDHGB4 PCDHGB6 PCM1 PCMT1 PCNT PDHA1 PDHB PDIA3 PDIA6 PEBP1 PFKM PFN1 PFN2 PGAM1 PGAM5 PGD PGK1 PGM2L1 PHB1 PHB2 PHF6 PICALM PIGR PIN1 PIP PIP4P1 PKM PKP1 PLD3 PLEC PLEKHA5 PLPPR3 PLXNA1 PLXNA4 PON1 PPA1 PPIA PPIB PPP1CB PPP2CA PPP2R1A PPP2R2A PRDX1 PRDX2 PRDX3 PRDX5 PRDX6 PRKACA PRKACB PRKAR2A PRKAR2B PRKRA PRP4K PRPH PRPS1 PRSS1 PSAP PSMA2 PSMA6 PSMA7 PSMB5 PSMC4 PSMD13 PSMD2 PSMD7 PTGES3 PTK7 PTN PTPN1 PTPRA PTPRF PTPRG PTPRS PYGB PYGM RAB10 RAB11B RAB14 RAB18 RAB1A RAB2A RAB35 RAB3A RAB3C RAB4A RAB4B RAB5B RAB5C RAB6A RAB6B RAB7A RAC1 RALA RALY RAN RANBP6 RAP1B RAP1GDS1 RBFA RBM39 RBMX RBP1 RCN2 REEP1 RHOA RHOB RHOC ROBO1 ROBO2 RPL10 RPL10A RPL11 RPL12 RPL13 RPL14 RPL15 RPL17 RPL18 RPL18A RPL19 RPL21 RPL22 RPL23 RPL23A RPL24 RPL26 RPL27 RPL27A RPL28 RPL29 RPL3 RPL31 RPL32 RPL34 RPL35 RPL35A RPL36 RPL36A RPL36AL RPL37A RPL38 RPL3L RPL4 RPL7 RPL7A RPL8 RPL9 RPLP0 RPLP1 RPLP2 RPN1 RPS10 RPS11 RPS12 RPS13 RPS14 RPS15 RPS15A RPS16 RPS17 RPS18 RPS19 RPS2 RPS20 RPS23 RPS24 RPS25 RPS26 RPS27 RPS27A RPS28 RPS29 RPS3 RPS3A RPS4X RPS4Y1 RPS5 RPS6 RPS7 RPS8 RPS9 RPSA2 RSPO2 RTN1 RTN4 RUFY3 S100A11 S100A7 S100A8 S100A9 SBSN SCCPDH SCN3A SCN9A SCRN1 SDCBP SEMA4C SEMG2 SERPINB12 SETSIP SFPQ SFRP1 SFXN3 SKP1 SLC25A1 SLC25A11 SLC25A13 SLC25A22 SLC25A3 SLC25A4 SLC25A5 SLC25A6 SLC2A1 SLC2A14 SLC43A2 SLC4A8 SLIT1 SLIT2 SLPI SMARCA5 SNAP25 SNAP91 SNCA SNCG SNRPE SOD1 SON SPRY4 SPTAN1 SPTBN1 SPTBN2 SRCIN1 SRP14 SRP9 SRRM1 SRRM2 ST13 STIP1 STMN1 STMN2 STOML2 STRAP STX12 STX1A STX1B STX7 STXBP1 SUCLA2 SUCLG1 SYN1 SYNCRIP SYNM SYT1 SYT11 SYT2 SYT4 SYT5 SYT7 TAC1 TAGLN3 TARDBP TBCB TCOF1 TCP1 TF TFAM TFRC TGM3 THBS1 TKT TMA16 TMEM132A TMOD2 TMOD3 TMSB4X TNIK TOMM70 TOP1 TOP2B TP53BP1 TPI1 TPM2 TPM3 TPT1 TRIM2 TRIM21 TRMT10C TRMT61B TSR1 TTN TTR TUBA1A TUBA4A TUBAL3 TUBB TUBB2A TUBB2B TUBB3 TUBB4A TUBB4B TUBB6 TUFM TXN UBA1 UBE2N UCHL1 UNC5C UNK UQCRC2 USP5 VAMP2 VANGL2 VAPA VAT1 VAT1L VCP VDAC1 VDAC2 VDAC3 VGF VIM VPS35 WBP11 WDR1 WDR37 WDR47 XPR1 XRCC5 XRCC6 YBX3 YWHAB YWHAE YWHAG YWHAH YWHAQ YWHAZ ZC2HC1A ZCCHC17 ZNF593
